Gene lists read by software from the paper's tables and supplementary files (Rummagene). Names were converted to human gene symbols, whatever the organism studied; row order is not kept.

Genes (11): KCNMA1 KCNMB1 KCNN1 KCNN3 KCNN4 KCNQ1 KCNQ2 KCNQ3 KCNQ4 KCNQ5 KCNS3
Column: ioac186.nxml--Unnamed_2
Caption: on ion channels in human placental tissue and primary placental cells are shown in **Table 1**  The distribution of ion channels in human placental tissue and primary human placental cellsGene nameSCNN1ASCNN1BSCNN1CGABRPITPR1ITPR2ITPR3CHRNA1CHRNA2CHRNA3CHRNA4CHRNA5CHRNA6CHRNA7CHRNA9CHRNA10CHRNB1CHRNB2CHRNB3CHRNB4CHRNDCHRNGCHRNEP2RX1P2RX4P2RX5P2RX6P2RX7ZACNKCNMA1KCaαKCNMB1BKCaβKCNN1SKCa1, SK1KCNN3SKCa3,KCNN4IKCa, IK1, IKCa3.1, SKCa4KCNJ2KCNJ8KCNJ11KCNK1KCNK2KCNK4TASK2 KCNK5KCNK6KCNK7KCNK9KCNK15KCNK17KCNK18KCNA5KCNB1KCNC1KCNE1KCNE2KCNE3KCNE4KCNE5KCNE6KCNQ1KCNQ2KCNQ3KCNQ4KCNQ5KCNS3RYR1RYR2RYR3TRPC1TRPC3TRPC4TRPC5TRPC6TRPM2TRPM4TRPM7PKD2PKD2L1TRPV1TRPV4TRPV5 (ECaC1, CaT2)TRPV6 (ECaC2, CaT1)CACNA1SCACNA1CCACNA1DSCN10AAQP1AQP2AQP3AQP4AQP5AQP8AQP9CLCN1CLCN2CLCN4CLCN5CFTR#GJB2GJB3GJB1GJA4GJA5GJA1GJC1GJA3Panx1Panx2Panx3PIEZO1Orai1

Paper: PMC9843680
